Paper: PMC5809530
Gene lists read by software from the paper's tables and supplementary files (Rummagene). Names were converted to human gene symbols, whatever the organism studied; row order is not kept.

Column: 18_2017_Article_2677.nxml--SLC_gene_name
Caption: The APC superfamily consists of **1**  APC superfamily transporters (as discussed in this paper)SLC36A2SLC38A5SLC6A3SLC6A4SLC6A2SLC6A8SLC7A8SLC7A5SLC12A2
Genes (9): SLC6A8, SLC6A4, SLC6A2, SLC38A5, SLC7A8, SLC6A3, SLC7A5, SLC36A2, SLC12A2

Column: 18_2017_2677_MOESM1_ESM.xlsx-Table_S1-Unnamed_2
Caption: Supplementary material 1 (XLSX 14 kb)
Genes (33): SLC6A2, SLC6A1, SLC5A12, SLC11A1, SLC7A5, SLC38A9, SLC38A5, SLC36A3, SLC6A8, SLC6A19, SLC12A1, SLC7A11, SLC6A5, SLC6A4, SLC12A7, SLC7A9, SLC5A8, SLC32A1, SLC6A15, SLC5A1, SLC6A14, SLC36A2, SLC11A2, SLC7A2, SLC12A2, SLC5A5, SLC36A1, SLC12A3, SLC5A7, SLC12A5, SLC36A4, SLC6A20, SLC38A1
